Paper: PMC5342581
Gene lists read by software from the paper's tables and supplementary files (Rummagene). Names were converted to human gene symbols, whatever the organism studied; row order is not kept.

Column: oncotarget-07-70654-s003.docx-0-Supplementary_Table_2_Primers_for_RT-PCR
Caption: found to be notably reduced after ApoA-1 treatment (Figure 4C). Details were listed in **Supplementary Table S2**
Genes (23): SNAI1, CASP5, VIM, CLDN1, MAPK9, CDH2, MMP9, ZEB1, PDCD7, MAP3K1, FN1, MAP3K5, VEGFA, MAPK1, APAF1, IL1A, MAPK3, MMP2, MAPK8, TNFRSF10B, MAP3K14, BIRC3, CDH1

Column: oncotarget-07-70654-s002.docx-0-Supplementary_Table_1_Different_expressed_apoptosis-related_genes_in_HCC_cells_after_treating_with_ApoA-1
Genes (74): DFFA, RIPK1, MAPK1, IGF1R, CASP8, STAT5A, JAK2, PIK3CA, TNFRSF10A, ERBB3, MAP3K14, ACIN1, CD24, PDCD1, PDCD7, AIFM2, ENDOG, MAPK3, BIRC3, XIAP, FADD, APAF1, CASP4, CASP7, AKT2, API5, CASP5, TP53, CASP6, IL1B, TGFB1, MAPK9, TNFRSF10B, CDK1, MAP3K5, AKT3, RELA, NFKB1, CASP3, STAT1, MYD88, CD40LG, STAT5B, AIFM1, DAPK1, E2F1, MAP3K1, PDCD4, IGF1, MAP3K10, IRAK1, DAPK2, IKBKB, PPP3R1, CASP9, IL4, EGFR, PPP3CC, IL6R, MADD, NFKBIA, IKBKG, CIDEB, AKT1, IL1A, CASP2, DAPK3, CASP10, IL7, PIK3R2, MAP3K11, PIK3CG, BIRC2, MAPK8
